Paper: PMC12255270
Source: Rummagene, which extracts columns of genes from supplementary tables. Genes are given as human symbols even where the study used another organism, and not in the table's order.

Column: dmso-18-2277.nxml-Table_1-Target
Genes (10): EGFR EP300 IL6 PPARG TP53 TNF KRAS ESR1 CYP1A1 SMAD3
